Paper: PMC10624898
Source: Rummagene, which extracts columns of genes from supplementary tables. Genes are given as human symbols even where the study used another organism, and not in the table's order.

Column: 41419_2023_6238_MOESM1_ESM.docx-1-Genes
Caption: PC9, A549, H1650, H460, and H1975 and normal lung epithelial cells (BEAS-2B) (Supplementary Table **3**)  Supplementary Materials
Genes (9): BACH1 PTGS2 SLC7A11 ACSL4 ATF4 TFRC ATF3 BMAL1 SP1
